Paper: PMC4660783
Source: Rummagene, which extracts columns of genes from supplementary tables. Genes are given as human symbols even where the study used another organism, and not in the table's order.

Column: 13058_2015_652_MOESM9_ESM.xlsx-mRNAs_regulated-Unnamed_7
Genes (93): BCL2L10 BMI1 CHMP4B FAM151A TMLHE BARX2 SLC35D3 VPS53 NR1D2 PGCKA1 DTNB ACY3 POFUT3 SQSTM1 KLHL15 PCSK9 SMCO1 CRACR2A SYDE2 PDZK1 MGAT5 NPM3 TUBAL3 LRRC69 CABYR ADAMTSL1 ERF ZNF550 ZNF70 RHPN2 ZSWIM1 KIT ZACN TGIF2LY DTX4 OTX1 PER3 HAS1 ABCD1 ZFYVE9 FRY ZBTB12 FKBP10 NUTM2A SPHK2 CDAN1 SNPH ERG28 PRKAR1B RASSF10 SLC39A7 C16orf89 ZNF506 VSX1 NPY KICS2 SPATA13 TESMIN AMER1 IL17RE HTR6 SV2A CCDC144A BEX1 LMAN1 CD300E CLUL1 CIMIP2B CHST10 PLPPR4 HAS3 AOPEP GGT1 SLC27A1 AP1S1 ZNF585B DLST BDKRB1 TNIK ABCA2 C3orf62 CPLANE2 RNF121 E2F7 ITPK1 TEX101 ZNF282 LMNB1 ANKRD34A BMP8B ZBTB46 ITGA6 ZNF235
